Paper: PMC8589646
Gene lists read by software from the paper's tables and supplementary files (Rummagene). Names were converted to human gene symbols, whatever the organism studied; row order is not kept.

Column: 41380_2020_820_MOESM1_ESM.docx-2-Gene_of_Interest; 41380_2020_820_MOESM1_ESM.docx-2-No_found
Caption: to request additional information needed to include the study in the meta-analysis. Supplementary Table **1**  Supplementary material
Genes (8): CHRNA7, CYFIP1, DMRT1, HNF1B, MYT1L, NRXN1, VIPR2, VPS13B
